Paper: PMC11967020
Gene lists read by software from the paper's tables and supplementary files (Rummagene). Names were converted to human gene symbols, whatever the organism studied; row order is not kept.

Column: mmc6.xlsx-Sheet_1-gene_crs; mmc6.xlsx-Sheet_1-gene_protein_coding
Genes (39): ADAMTS9, ADD3, C10orf71, C1QTNF1, CACNA2D1, CYP2U1, DLGAP1, DNAAF3, ELF3, ENTPD1, EXOC3, FGF14, FHAD1, GASK1B, KANSL1L, KLRK1, KTN1, LMCD1, LYPLAL1, MAGI2, MEF2C, MEIS1, NCKAP5, NOP14, PLCE1, PLS3, PSMA3, RBMS3, RNF217, RORA, SEMA5A, SH3BP5, SLCO5A1, SOCS2, STARD4, TENM3, TMEM108, WDFY3, ZNF571
